Paper: PMC9894566 (part 1 of 2)
Gene lists read by software from the paper's tables and supplementary files (Rummagene). Names were converted to human gene symbols, whatever the organism studied; row order is not kept.

Column: bcd-21-0220_supplementary_tables_suppst1-st11.xlsx-Table_S2-Unnamed_6
Caption: Click here for additional data file
Genes (1589): A4GALT ABCB10 ABCC4 ABCC5 ABHD5 ACAT1 ACHE ACOT7 ACP3 ACSM3 ACSS1 ACTB ACTG1 ACY3 ADA ADA2 ADAM19 ADCYAP1 ADD2 ADGRG6 ADI1 ADISSP ADRA2A AGPAT3 AGTRAP AHNAK AHSP AIG1 AIMP2 AK2 AK4 AK6 AKAP12 AKAP19 AKR1C3 ALAD ALAS2 ALDH1A1 ALDH2 ALOX5AP ALYREF AMIGO2 AMMECR1 ANAPC11 ANGPT1 ANGPT2 ANK1 ANKLE1 ANKRD18A ANKRD9 ANLN ANP32E ANPEP ANXA1 ANXA2 ANXA5 AOAH APEH APOBEC3C APOC1 APOE APP APRT AREG ARHGAP11A ARHGEF12 ARHGEF39 ARID5B ARL4C ARL6IP1 ARPP21 ARV1 ASF1A ASF1B ASL ASPM ATAD2 ATAD3A ATAD3B ATF5 ATF7IP2 ATG3 ATP1B2 ATP5F1B ATP5IF1 ATP5MC1 ATP5MC3 ATP5MF ATP7B AUNIP AURKA AURKB AVP AXL AZU1 B3GALNT1 B3GNT7 BAALC BACE2 BACH2 BAG1 BAG2 BAHCC1 BASP1 BBC3 BCAP29 BCAR3 BCL2 BCL2L1 BCL2L12 BEND6 BEX1 BID BIRC5 BLNK BLVRA BLVRB BMP2K BMS1 BOLA3 BOP1 BRCA1 BRCA2 BSG BTG2 BTLA BUB1 BUB1B BUB3 C12orf75 C1QBP C1QTNF4 C6orf89 C8orf82 C9orf40 CA1 CA2 CACNA2D3 CACNB4 CACYBP CALM1 CALM2 CALM3 CALR CAPG CAPRIN2 CARHSP1 CASP3 CASP6 CAST CAVIN1 CAVIN2 CBLL1 CBX4 CCDC112 CCDC124 CCDC141 CCDC167 CCDC28B CCDC34 CCDC42 CCDC50 CCDC69 CCDC86 CCL3L1 CCL4L2 CCNA2 CCNB1 CCNB2 CCND1 CCND3 CCNE1 CCNE2 CCNF CCT2 CCT3 CCT5 CCT6A CD180 CD2 CD22 CD24 CD320 CD33 CD36 CD3E CD40LG CD48 CD52 CD63 CD68 CD69 CD7 CD72 CD74 CD79A CD79B CD82 CD86 CD9 CDC20 CDC25A CDC25B CDC27 CDC42BPA CDC45 CDC6 CDCA2 CDCA3 CDCA4 CDCA5 CDCA8 CDH1 CDH2 CDH7 CDK1 CDK2AP2 CDK4 CDKN1C CDKN2AIP CDKN2C CDKN2D CDKN3 CDT1 CEBPA CEBPD CEBPE CENPA CENPE CENPF CENPH CENPK CENPL CENPM CENPN CENPS CENPU CENPV CENPW CENPX CEP55 CES1 CFD CFL1 CHAC2 CHAF1A CHCHD2 CHEK1 CHST2 CIB2 CIMAP1B CIP2A CISD2 CIT CITED2 CITED4 CKAP2 CKAP2L CKAP5 CKB CKLF CKS1B CKS2 CLC CLCN5 CLDN10 CLEC11A CLEC12A CLEC14A CLEC4A CLEC4C CLEC5A CLEC9A CLIC3 CLMB CLNK CLSPN CLTC CLU CLUH CMAS CMBL CMSS1 CMTM7 CNKSR3 CNRIP1 COA1 COBLL1 COCH COL5A1 COL6A5 COMTD1 CORO1A COTL1 COX5A COX7B CPA3 CPM CPOX CPPED1 CPVL CR1 CRB1 CREG1 CRELD2 CRHBP CRIP1 CRYBG1 CRYBG3 CSE1L CSF1 CSF1R CSF2RA CSF2RB CSF3R CST3 CST7 CSTA CTNNAL1 CTNNBL1 CTSB CTSG CTSH CTSL CTSZ CTTN CUX2 CXADR CXCL2 CXCL3 CXCL8 CXCR4 CYB5A CYBA CYBB CYC1 CYCS CYGB CYP46A1 CYTH4 CYTL1 DAAM1 DAB2 DAD1 DAG1 DBF4 DBN1 DCPS DCTPP1 DCUN1D5 DDI2 DDIT4 DDX21 DDX39A DECR1 DENND10 DEPDC1 DEPDC1B DEPP1 DERL3 DES DEXI DHFR DHRS11 DHRS9 DIAPH3 DKC1 DLC1 DLD DLGAP5 DLK1 DNAJA1 DNAJA3 DNAJA4 DNAJC6 DNAJC9 DNASE1L3 DNM3 DNPH1 DNTT DPM2 DSCC1 DSTN DTD1 DTL DTWD2 DTX4 DTYMK DUSP1 DUSP23 DUSP6 DUT DYNLL1 E2F1 E2F2 E2F4 E2F7 E2F8 EBF1 EBNA1BP2 ECI1 ECI2 ECT2 EEF1A1 EEF1B2 EEF1E1 EGLN3 EGR1 EIF2B3 EIF2S1 EIF3A EIF4EBP1 EIF4G1 EIF5A ELANE ELL2 ELOB ELOVL6 EMC9 EMCN EMP1 EMP3 ENDOG ENG ENO1 ENPP3 EPB42 EPCAM EPDR1 EPHB1 EPOR EPSTI1 EPX ERAL1 ERCC6L EREG ERFE ERH ESCO2 ESPL1 ETFB ETS1 EXD3 EXO1 EXOSC7 EZH2 EZR F13A1 F2RL3 FABP5 FADS1 FADS2 FAM107B FAM111B FAM178B FAM89A FANCD2 FANCI FAT3 FBH1 FBN1 FBP1 FBXO43 FBXO5 FBXO7 FCER1A FCER1G FCGRT FCRLA FDPS FECH FEN1 FERMT3 FGD2 FGL2 FH FHL2 FKBP11 FKBP4 FLNB FLOT1 FLOT2 FLT3 FMN1 FN3K FNDC3B FOS FOSB FOSL2 FOXJ1 FOXM1 FRAT2 FRMD4A FSCN1 FTH1 FTL FUT7 FXN FYB1 FZD3 G0S2 G2E3 GABPB2 GADD45A GADD45B GADD45GIP1 GAL GALNT10 GALNT6 GAPDH GAPT GAR1 GAS6 GAS7 GATA1 GATA2 GBGT1 GBP1 GCAT GCHFR GCLM GCSAM GCSH GDF11 GDPD1 GEMIN5 GFI1B GFUS GGH GIMAP7 GINS2 GLIPR1 GLRX GLRX3 GLRX5 GMNN GMPR GNB2 GNG11 GNG2 GNPDA1 GOT2 GPATCH4 GPR155 GPR183 GPR65 GRAP2 GRPEL1 GRTP1 GRWD1 GSN GSPT1 GSTP1 GTF2A2 GTF3C6 GTPBP4 GTSE1 GUCY1B1 GYPA GYPB GYPC GYPE GZMB H1-0 H1-1 H1-2 H1-3 H1-4 H1-5 H2AC11 H2AC12 H2AC14 H2AC16 H2AC17 H2AC20 H2AC25 H2AC4 H2AX H2AZ1 H2BC14 H2BC18 H2BC3 H2BC9 H3C2 H3C3 H3C7 H3C8 H4C3 H4C4 H4C6 H4C8 H4C9 HACD3 HAGH HAGHL HBA1 HBA2 HBB HBD HBG1 HBG2 HBM HBQ1 HBS1L HCCS HCST HDAC7 HDAC9 HDC HDGF HEBP1 HEMGN HERPUD1 HES5 HES6 HGF HHIP HIGD1A HJURP HK1 HLA-DMB HLA-DQA1 HLA-DQB1 HLA-DRA HLA-DRB1 HLF HMBS HMGA1 HMGB1 HMGB2 HMGB3 HMGN2 HMGN5 HMMR HNRNPAB HOMER2 HOMER3 HOOK1 HOPX HPDL HPGD HPGDS HPRT1 HPS4 HRH2 HRK HS3ST1 HSD3B7 HSDL2 HSP90AA1 HSP90AB1 HSP90B1 HSPA1A HSPA1B HSPA4 HSPA5 HSPA8 HSPA9 HSPD1 HSPE1 HSPH1 HYAL3 HYOU1 ICAM4 ID1 ID2 IDH2 IDH3A IER2 IER3 IFI27 IFI30 IFI44L IFI6 IFITM3 IFRD2 IGF2R IGFBP2 IGLL1 IGSF6 IKZF2 IL1B IL33R IL3RA IL6R IL7 IL7R ILF2 IMP4 INCENP IRF4 IRF7 IRF8 IRS2 ISG20 ISOC2 ITGA2B ITGA6 ITGAE ITGAL ITGAX ITGB1 ITGB2 ITGB4 ITGB7 ITM2A ITM2C ITPKA JAML JCHAIN JPT1 JPT2 JTB JUN JUNB KBTBD11 KCNE5 KCNH2 KCNK6 KCTD12 KCTD5 KEL KIAA0930 KIF11 KIF13A KIF14 KIF15 KIF17 KIF18A KIF18B KIF20A KIF20B KIF22 KIF23 KIF2C KIF4A KIFC1 KLF1 KLF2 KLF3 KLF4 KLF6 KMT5A KNL1 KNSTRN KPNA2 KRT18 KYNU LAT LAT2 LCA5 LCN6 LDB1 LDHA LDHB LDLR LDLRAD4 LEF1 LEPR LGALS1 LGMN LHPP LIG1 LILRA4 LILRB4 LIMCH1 LIMS1 LITAF LKAAEAR1 LMNA LMNB1 LMNB2 LMO4 LPCAT3 LRR1 LRRC26 LRRC59 LRRC75A LRRCC1 LSM3 LSM4 LSP1 LST1 LTB LTBP1 LTC4S LTV1 LXN LY86 LY9 LYAR LYST LYZ MAD1L1 MAD2L1 MAL MANF MAP1A MAP2K2 MAP4K4 MAPKAPK2 MARCKS MARCKSL1 MBOAT2 MCM10 MCM3 MCM4 MCM5 MCM6 MCM7 MCM8 MCRIP2 MDH2 MDK MELK METAP2 METTL1 METTL13 MFHAS1 MFSD2B MGAT4B MGST1 MGST2 MICAL2 MICOS10 MID1IP1 MIF MIMS2 MINPP1 MKI67 MME MMRN1 MND1 MNDA MNS1 MOSPD3 MPC2 MPDU1 MPEG1 MPIG6B MPO MPP1 MPST MRPL12 MRPL13 MRPL14 MRPL15 MRPL17 MRPL20 MRPL27 MRPL3 MRPL35 MRPL37 MRPL4 MRPL47 MRPL51 MRPL52 MRPS10 MRPS12 MRPS15 MRPS17 MRPS2 MRPS23 MRPS25 MRPS26 MRPS34 MRPS7 MRPS9 MRTO4 MS4A2 MS4A3 MS4A4A MS4A6A MS4A7 MSH2 MT2A MTCH2 MTFR2 MTHFD1 MTHFD2 MTMR11 MTSS1 MTX1 MX1 MXD1 MXD3 MYBBP1A MYBL2 MYC MYCN MYCT1 MYDGF MYEF2 MYH10 MYL4 MYLK MYO1E MZB1 MZT1 NAA38 NAA50 NAALADL1 NADK2 NARF NAV1 NCAPD2 NCAPG NCAPG2 NCAPH NCF1 NCS1 NDC80 NDFIP1 NDFIP2 NDUFA6 NDUFA8 NDUFAB1 NDUFAF2 NDUFAF4 NDUFAF8 NDUFB2 NDUFB6 NDUFB9 NDUFC2 NDUFS5 NDUFS6 NDUFV2 NECAB1 NECTIN1 NEDD4L NEGR1 NEIL1 NEK2 NET1 NFE2L2 NFIA NFIL3 NGFR NHP2 NIBAN2 NIBAN3 NIP7 NIPSNAP2 NKG7 NME1 NME4 NMNAT3 NMU NOL10 NOLC1 NOP10 NOP16 NPM1 NPW NPY NR4A1 NR4A2 NR4A3 NRGN NRIP1 NRP1 NRXN2 NT5DC2 NUCKS1 NUCLEOLIN NUDC NUDT8 NUF2 NUSAP1 NXT2 OAT ODC1 OIP5 ORC4 ORC6 OSM OTULINL P2RX5 P2RY14 P4HB PA2G4 PACSIN1 PAFAH1B3 PAG1 PAICS PAK1 PAK1IP1 PAQR4 PARK7 PARPBP PARVB PAX5 PBK PBX1 PCCB PCDH17 PCDH9 PCLAF PCMT1 PCNA PCYT2 PDAP1 PDCD4 PDIA4 PDIA6 PDK3 PDLIM1 PDSS1 PDZD8 PDZK1IP1 PES1 PF4 PFN1 PGAM1 PGAP4 PGP PGRMC2 PHB1 PHF6 PHGDH PHLDB2 PIF1 PIGQ PIK3AP1 PIM1 PIMREG PIP5K1B PIR PITHD1 PKIG PKLR PKM PKMYT1 PLA2G12A PLAC8 PLAUR PLD1 PLD4 PLEK PLEKHG1 PLIN2 PLK1 PLP2 PLPP4 PLPPR3 PLXDC2 PLXNC1 PMAIP1 PMP22 PNMT PNO1 PNP PNPO POC1A POLA2 POLD2 POLE2 POLE3 POLQ POLR1G POLR2E POLR2F POLR2L POLR3H POLR3K POMP POP7 POU2AF1 POU2F2 PPA1 PPA2 PPAN PPARA PPIA PPIB PPID PPIF PPIH PPIL1 PPM1G PPM1J PPP1R14A PPP1R14B PPRC1 PRAM1 PRC1 PRDX1 PRDX2 PRDX3 PRDX4 PRELID1 PREX2 PRG2 PRKAB1 PRKAR1B PRKAR2B PRKDC PRKG2 PRMT1 PRMT5 PROC PRR11 PRRG4 PRTN3 PRXL2A PSMA4 PSMA7 PSMB2 PSMB3 PSMB5 PSMB6 PSMB9 PSMC3 PSMD1 PSMD11 PSMD12 PSMD14 PSMD8 PSMG1 PSRC1 PSTPIP2 PTGES2 PTGES3 PTGR1 PTGS1 PTGS2 PTMA PTMS PTPRE PTPRS PTRH1 PTTG1 PUS1 PUS7 PXMP2 PYCARD PYCR1 RAB11FIP1 RAB27B RAB31 RAB32 RAC3 RACGAP1 RAD51AP1 RAD54L RAG1 RAG2 RAMP1 RAN RANBP1 RANGAP1 RAP1B RAP2B RASD1 RASGRP3 RASSF4 RASSF6 RBBP8 RBM38 RBM47 RBPMS2 RCAN1 RCC1 RCCD1 RCL1 RETN RETREG1 REXO2 RFC2 RFC3 RFC4 RFC5 RFESD RFK RFLNB RGCC RGL4 RGS1 RGS16 RGS18 RGS2 RHAG RHEX RHOBTB3 RIF1 RILP RIOX2 RIPOR3 RMDN1 RNASE1 RNASE2 RNASE3 RNASE6 RNF152 RNF5 RNH1 ROGDI RPA2 RPA3 RPF2 RPL10 RPL10A RPL13A RPL14 RPL15 RPL18A RPL21 RPL22L1 RPL23 RPL3 RPL39L RPL4 RPL41 RPL5 RPL7A RPL8 RPLP1 RPS12 RPS13 RPS14 RPS16 RPS18 RPS19BP1 RPS2 RPS26 RPS27A RPS3 RPS3A RPS4X RPS4Y2 RPS5 RPS6KA4 RPSA RREB1 RRM1 RRM2 RRP1 RRP7A RRP9 RRS1 RTKN2 RUBCNL RUNX2 RUVBL1 RUVBL2 RYR3 S100A10 S100A11 S100A16 S100A4 S100A6 S100A8 S100A9 S100Z SACK1D SACK1F SAE1 SAMHD1 SAP30 SAPCD2 SASH3 SASS6 SAT1 SATB1 SCN3A SCPEP1 SCT SDF2L1 SDK2 SEC14L2 SEC61B SEL1L3 SELENBP1 SELENOM SELENOP SELL SELP SEMA3C SEMA4C SEMA6A SERBP1 SERINC2 SERINC5 SERPINB1 SERPINB10 SERPINB2 SERPINB8 SERPINE2 SERPINF1 SFMBT2 SFPQ SGK1 SGO1 SGO2 SGPP1 SH2D1A SH3BP5 SH3GLB2 SH3PXD2A SHCBP1 SHD SHTN1 SIGMAR1 SIRAL2 SIT1 SIVA1 SKA1 SKA2 SKA3 SKAP1 SLAMF7 SLBP SLC10A4 SLC11A1 SLC12A6 SLC14A1 SLC18A2 SLC1A3 SLC1A5 SLC1A6 SLC25A15 SLC25A21 SLC25A39 SLC25A4 SLC25A5 SLC26A2 SLC27A2 SLC29A1 SLC2A3 SLC2A4RG SLC35F3 SLC38A1 SLC38A5 SLC39A3 SLC39A4 SLC39A8 SLC40A1 SLC43A3 SLC44A1 SLC45A3 SLC48A1 SLC66A2 SLC7A5 SLC8A1 SLFN13 SLIRP SLX9 SMAD7 SMAP2 SMC1A SMC2 SMC4 SMC6 SMIM1 SMIM10 SMIM14 SMIM24 SMPD3 SMTN SNRNP25 SNRPA1 SNRPB SNRPC SNRPD1 SNRPE SNRPG SOCS2 SOD1 SORD SOS1 SOX4 SOX6 SPAG5 SPARC SPC24 SPC25 SPDL1 SPIB SPINK2 SPNS3 SPON1 SPRY1 SPTA1 SPTBN2 SRGN SRI SRM SRRD SSB SSRP1 SSX2IP ST14 ST6GAL2 ST6GALNAC1 ST6GALNAC4 STIL STIP1 STK17A STK25 STMN1 STOML2 STON2 STRADB STRAP STX2 STXBP5 STXBP6 SUCLG2 SUCNR1 SULF2 SUN2 SUPT16H SYNE2 SYNGR1 TACC3 TAF9 TAFA2 TAL1 TASL TCEAL2 TCF19 TCF4 TENT5A TENT5C TESC TEX30 TFDP1 TFR2 TFRC TGFB1 TGFBI TGIF1 TGM2 THG1L THOC3 TIFAB TIMELESS TIMM10 TIMM13 TIMM17A TIMM44 TIMM50 TIMM8B TIMP1 TIMP3 TK1 TLCD4 TLE1 TLR10 TLR7 TMEM106C TMEM141 TMEM14A TMEM14B TMEM14C TMEM164 TMEM70 TMOD1 TMPO TMSB10 TMSB4X TNFAIP2 TNFAIP3 TNFRSF18 TNFRSF1B TNFRSF21 TNFRSF25 TNFRSF4 TNFSF13B TNIK TNNI2 TOMM40 TOMM5 TOP2A TP53I11 TP53INP1 TP53RK TPGS2 TPI1 TPM1 TPM2 TPM4 TPSAB1 TPSB2 TPX2 TRAP1 TRH TRIB2 TRIP13 TRMT10C TROAP TSC22D1 TSC22D3 TSFM TSPAN14 TSPAN17 TSPAN2 TSPAN4 TSPO TSPOAP1 TSR1 TST TTK TTLL12 TTN TUBA1A TUBA1B TUBA1C TUBA4A TUBB TUBB2A TUBB4B TUBB6 TUBG1 TUFM TXN TXN2 TXNDC17 TXNL1 TYMS TYROBP UBAC1 UBASH3B UBB UBE2C UBE2E2 UBE2F UBE2J2 UBE2M UBE2S UBE2T UBXN10 UCHL1 UCHL5 UGCG UGGT1 UGT3A2 UHRF1 UMODL1 UMPS UNG UPK3A UQCC2 UQCR10 UQCRC1 UQCRFS1 UQCRQ UROD UROS USP1 USP14 UTP4 VAMP5 VARS1 VBP1 VCL VDAC1 VDAC3 VIM VPREB1 VPREB3 VPS25 VPS29 VPS37B VRK1 VWF WARS1 WDHD1 WDR43 WDR76 WDR77 WEE1 XK XRCC2 YBX1 YEATS4 YIF1B ZCCHC7 ZFP36 ZFP36L1 ZFPM1 ZMAT3 ZNF385A ZNF385D ZNF503 ZNF593 ZNF706 ZNRD2 ZWINT

Column: bcd-21-0220_supplementary_tables_suppst1-st11.xlsx-Table_S3-Unnamed_6
Caption: Click here for additional data file
Genes (406): ALX3 ASCL1 ATF4 ATF7 BACH2 BARHL2 BARX1 BATF3 BCL6B BHLHE22 BHLHE23 BHLHE40 BHLHE41 BSX CDX1 CDX2 CEBPA CEBPB CEBPD CEBPE CEBPG CENPB CLOCK CREB1 CREB3 CREB3L1 CTCF CTCFL CUX1 CUX2 DBP DLX6 DMRT3 DUX4 DUXA E2F1 E2F2 E2F3 E2F4 E2F6 E2F7 E2F8 EBF1 EGR1 EGR2 EGR3 EGR4 EHF ELF1 ELF3 ELF4 ELF5 ELK1 ELK3 ELK4 EMX1 EMX2 EN1 EN2 EOMES ERF ERG ESR1 ESR2 ESRRB ESX1 ETS1 ETV1 ETV2 ETV3 ETV4 ETV5 ETV6 EVX1 EVX2 FEV FIGLA FLI1 FOS FOSL1 FOSL2 FOXA1 FOXB1 FOXC1 FOXC2 FOXD1 FOXD2 FOXF2 FOXG1 FOXH1 FOXI1 FOXK1 FOXK2 FOXL1 FOXO3 FOXO4 FOXO6 FOXP1 FOXP2 FOXP3 GATA2 GATA3 GATA5 GATA6 GBX1 GBX2 GCM1 GCM2 GLI2 GLIS1 GLIS2 GLIS3 GMEB2 GRHL1 GRHL2 GSC GSC2 GSX1 GSX2 HES5 HES7 HESX1 HEY1 HEY2 HIC2 HIF1A HINFP HLF HLTF HMBOX1 HNF1A HNF1B HNF4G HOXA10 HOXA13 HOXA2 HOXA5 HOXB13 HOXB2 HOXB3 HOXC10 HOXC11 HOXC12 HOXC13 HOXD11 HOXD12 HOXD13 HSF1 HSF2 HSF4 ID4 INSM1 IRF1 IRF2 IRF3 IRF4 IRF5 IRF7 IRF8 IRF9 ISL2 ISX JDP2 JUN JUNB JUND KLF13 KLF14 KLF16 KLF4 KLF5 KLF9 LBX1 LBX2 LEF1 LHX2 LHX6 LHX9 LIN54 LMX1A LMX1B MAFF MAFG MAFK MAX MEF2A MEF2B MEF2C MEF2D MEIS1 MEIS2 MEIS3 MEOX1 MEOX2 MGA MITF MIXL1 MLX MLXIPL MNT MNX1 MSC MSX1 MSX2 MTF1 MXI1 MYB MYBL1 MYBL2 MYC MYCN MYF6 MZF1 NEUROD1 NEUROD2 NEUROG2 NFAT5 NFATC1 NFATC2 NFATC3 NFE2 NFIA NFIC NFIL3 NFIX NFKB1 NFKB2 NFYA NFYB NHLH1 NKX2-3 NKX2-8 NKX3-2 NKX6-1 NKX6-2 NOTO NR1H4 NR2C2 NR2F1 NR2F2 NR3C1 NR3C2 NR4A1 NR4A2 NRF1 NRL OLIG1 OLIG2 OLIG3 ONECUT1 ONECUT2 ONECUT3 OTX1 OTX2 PAX1 PAX3 PAX4 PAX5 PAX7 PAX9 PBX1 PBX2 PBX3 PDX1 PHOX2A PITX3 PKNOX1 PKNOX2 PLAG1 POU1F1 POU2F1 POU2F2 POU3F1 POU3F2 POU3F3 POU3F4 POU4F1 POU4F2 POU4F3 POU5F1 POU5F1B POU6F1 POU6F2 PPARG PRDM1 PROP1 PROX1 PRRX1 RARA RAX RAX2 RBPJ REL RELA RELB REST RFX2 RFX3 RFX4 RFX5 RHOXF1 RORA RORB RORC RREB1 RUNX1 RUNX2 RUNX3 RXRB RXRG SCRT1 SCRT2 SHOX SIX1 SIX2 SMAD3 SNAI2 SOX10 SOX13 SOX15 SOX21 SOX4 SOX8 SOX9 SP1 SP2 SP3 SP4 SP8 SPDEF SPI1 SPIB SPIC SREBF1 SREBF2 SRF SRY STAT1 STAT3 TBP TBR1 TBX1 TBX15 TBX19 TBX2 TBX20 TBX21 TBX4 TBX5 TBXT TCF3 TCF4 TCF7L1 TCF7L2 TEAD1 TEAD2 TEAD3 TEAD4 TEF TFAP2A TFAP2B TFAP2C TFAP4 TFCP2 TFDP1 TFE3 TFEB TFEC TGIF1 TGIF2 THAP1 TP53 TP63 TP73 TWIST1 UNCX USF1 USF2 VAX1 VAX2 VDR VENTX VSX1 VSX2 XBP1 YY1 YY2 ZBED1 ZBTB18 ZBTB33 ZBTB7A ZBTB7B ZBTB7C ZEB1 ZIC1 ZIC3 ZIC4 ZNF143 ZNF24 ZNF263 ZNF282 ZNF354C ZNF384 ZNF410 ZNF740 ZSCAN4

Column: bcd-21-0220_supplementary_tables_suppst1-st11.xlsx-Table_S4-Unnamed_6
Caption: Click here for additional data file
Genes (774): A4GALT ABCA1 ABCB5 ABCC4 ABHD2 ABL1 ABR ABRAXAS1 ACBD6 ACOX3 ACSL3 ACSM1 ACSM4 ADAM10 ADAM9 ADCK1 ADCY10 ADCY7 ADGRF3 ADIPOR1 AEN AGFG2 AGPAT4 AIG1 AKAP13 AKIRIN2 AKR1B15 AKR1C1 AKR1C3 AKR1E2 ALOX15B AMMECR1L ANAPC1 ANK1 ANKFN1 ANKRD11 ANKRD28 ANKS1A AOAH AP2A2 APBB1IP AQP1 ARGLU1 ARHGAP12 ARHGAP15 ARHGAP29 ARHGAP5 ARID1A ARID1B ARID3A ARID5B ARIH2 ARL15 ARMC2 ARRDC2 ASMT ASTN2 ATG14 ATOX1 ATP11A ATP5MJ ATP6V1C1 ATP8B4 ATXN1 AUTS2 AVPR1A AZIN1 B3GLCT B4GALT1 BACH1 BAMBI BCAS1 BCAS4 BCL11A BCL2L11 BHLHE40 BICC1 BID BLTP1 BNIP2 BPGM BRD1 BSDC1 BTBD19 BTBD8 C12orf76 C16orf54 C19orf38 C1QTNF6 C1orf105 C1orf162 C1orf21 C2CD2 C3orf70 C3orf80 CA1 CA2 CABIN1 CACNA1C CACNA2D4 CAPG CAPN2 CAPRIN2 CASQ2 CCDC32 CCDC69 CCDC71L CCN1 CCND3 CCNE1 CCRL2 CD109 CD180 CD22 CD247 CD2AP CD34 CD36 CD47 CD83 CDH1 CDH9 CDHR3 CDKAL1 CDYL CENPP CEP192 CFAP263 CFAP54 CFLAR CGNL1 CHD1 CHD2 CHD4 CHD9 CHP1 CHST6 CLEC16A CLIC6 CMBL CMPK2 CNGA3 CNTNAP2 COMMD9 CORO2B CPE CPEB4 CR2 CRADD CREG1 CRYM CSF1 CSF2RB CSGALNACT1 CSNK1D CSPP1 CSRP3 CTNNB1 CTSV CUL3 CUX1 CXADR CYB5A CYP19A1 CYP4F2 CYP7B1 CYRIA CYTH2 DAB1 DAB2IP DACT1 DCK DCTD DDHD1 DDI2 DDIT4 DIP2A DIP2B DISC1 DLGAP1 DLX2 DMXL1 DNAH8 DNAJC15 DNAJC5B DNAJC6 DNMT3A DOCK2 DOCK7 DPP8 DRAM1 DSP DZIP3 EBLN1 ECI2 EDAR EDARADD EED EIF2AK3 EIF2S2 ELAPOR1 ELFN1 ELMO1 ELOVL4 ELOVL6 EMC2 EMID1 EMILIN2 ENKUR EPB41L4A EPC2 EPG5 EPHA4 EPHB6 EPN2 ERAP2 ETS2 ETV4 EVA1A EYS F8A3 FAM114A2 FAM13A FAM174A FAM20B FAM222B FAM3C FAM43A FAM76B FAM89A FAR2 FARS2 FBH1 FBN1 FBXL18 FERMT1 FGD4 FGD6 FGFR2 FHIP2A FHIT FLRT2 FN3K FOXB1 FOXK1 FOXN3 FOXO3 FRMD4B FRYL FYCO1 FYN GABRG1 GALK2 GATB GCLC GDPD5 GFI1B GINS3 GK5 GLCE GLRX3 GNA12 GNA14 GOLGA6L10 GORASP2 GP9 GPC6 GPRC5D GPX4 GRAMD2B GRHL1 GRIN1 GRIN2D GRTP1 GRXCR2 GSTO1 GTF2H5 GXYLT1 GYPC H2BC5 H4C8 HAAO HAGH HAND1 HAS2 HAVCR2 HEATR3 HERC6 HES1 HINT3 HIP1R HIVEP1 HLA-E HPRT1 HPS3 HPSE HSPA1B HSPB1 HTR1B HTR1F HTRA4 ICA1 ID2 IFRD1 IFT122 IGFBP5 IGSF3 IL12A IL15RA IL6R IQGAP2 IQSEC1 IRF2 IRF2BPL IRF8 IRS1 ISOC1 ITGA4 ITGAV ITGBL1 ITPR1 JADE2 JUN KANK1 KBTBD12 KCNA3 KCNE3 KCNK5 KCNRG KCTD1 KCTD7 KDM5D KDM7A KIAA0513 KIAA1671 KIF13B KIF26B KIFAP3 KLF16 KLF6 KLF9 KLHL25 KLRK1 KNL1 KPNA3 KPNA6 KSR1 KYNU LAMA2 LAMA3 LAMB3 LARP4B LDLRAD4 LGALS3 LGI2 LHFPL2 LHFPL6 LIN54 LMO2 LMO7 LNX2 LPP LRIG2 LRRC7 LSAMP LSM10 LTBP1 LY86 LY9 LYPD6B MACROD2 MAD1L1 MAGI2 MAMDC2 MAN1A1 MAP1LC3B2 MAP3K2 MAPKAP1 MARK2 MAST4 MATN2 MAX MBD5 MBNL1 MBOAT1 MCF2L2 MED9 MEF2C MEIS1 METAP2 METTL22 MFAP4 MFN1 MFSD11 MGAT1 MGAT3 MGLL MIPEP MLANA MMAA MMADHC MMD MOBP MOGAT2 MORN1 MPHOSPH6 MPP7 MPZL1 MPZL2 MRAP2 MREG MRPS25 MRTFB MSI2 MTHFR MTM1 MTMR7 MTPN MTUS2 MVB12B MX1 MYC MYLK MYO16 MYRIP MZF1 NADK2 NANOGP8 NAV2 NCOR2 NDUFA12 NEIL3 NEK3 NEK7 NFATC1 NFATC2 NFE2 NFE2L2 NFIA NFKB1 NHP2 NIBAN2 NINJ2 NIPAL2 NIPSNAP2 NLGN1 NNT NOX5 NPAS3 NPIPB5 NPR3 NQO2 NR2C2 NR3C2 NR6A1 NSG1 NTPCR NUDT4 NUP153 NUP210 NYAP2 OCM OPA1 OR10H4 OR10H5 OR1M1 OR2AG2 OR4F16 OR52A1 OR9Q1 ORAI2 OTOGL OTUD7A OXCT1 P4HA2 PABPC3 PANK2 PARD3B PARN PARP12 PARP8 PAX8 PBX1 PCDH8 PDCD6IP PDE1C PDE4B PDE6A PDRG1 PDXDC1 PDZD8 PDZRN4 PEBP4 PELI2 PFKFB3 PGAP3 PGK2 PGRMC2 PHOSPHO1 PIK3AP1 PIK3CG PIK3R1 PITPNM2 PLEC PLEK PLEKHA2 PLEKHA4 PLEKHM2 PLEKHM3 PMEPA1 PNLDC1 POLQ POMGNT2 POU3F3 PPA2 PPDPFL PPHLN1 PPM1K PPP2CA PPP2R2D PRDM14 PRDX6 PRELID2 PREX1 PRF1 PRIMA1 PRKAA1 PRKACB PRKAR2B PRKD3 PRKG2 PRKX PRUNE2 PRXL2A PSKH2 PSMD14 PSMD6 PTH2R PTK2 PTMA PTPRN2 QTRT2 RAB6B RAB6C RAD51B RAD52 RANBP10 RARRES1 RASGRP1 RBMS2 RCBTB1 REV3L RFX8 RGCC RGS12 RHBDD1 RHOA RHOBTB3 RHOT1 RIMS3 RIN2 RIN3 RMDN1 RNASE1 RNF144A RNLS RPL21 RPL38 RREB1 RSAD2 RTP4 RTTN RUBCNL RUNDC3A RUVBL1 RYR3 SAMD12 SAMD7 SCGB2B2 SDK2 SEC31A SERINC5 SERP2 SERPINB1 SERPIND1 SERTAD1 SESN3 SETMAR SF3B4 SFMBT2 SGCZ SH2D4B SH3BGRL2 SH3RF3 SH3TC1 SHANK2 SHROOM3 SIL1 SIRPA SKAP1 SLC10A4 SLC12A3 SLC16A1 SLC16A12 SLC16A14 SLC16A9 SLC24A3 SLC25A21 SLC25A37 SLC25A38 SLC28A2 SLC30A8 SLC35B4 SLC38A2 SLC46A3 SLC9A9 SLCO3A1 SMAD6 SMOX SMYD3 SNAP29 SNX10 SNX29 SOX5 SPAG16 SPATA31E1 SPOCK3 SPOPL SPR SPRED1 SPRY1 SREK1IP1 SRSF4 SSBP2 SSBP3 SSH1 SST ST6GAL1 ST6GAL2 ST8SIA4 STARD13 STARD4 STAT1 STK32A STK32B STOX2 STRIP2 STXBP5 STXBP6 SULT1C4 SUSD1 SYNE1 TAB2 TACR1 TAF4 TANC2 TARBP1 TARS2 TBC1D19 TBXAS1 TCF20 TCF3 TCF4 TENT5C TEX38 TEX44 TFRC TGM1 TGM2 THRB TINF2 TLL2 TM9SF2 TMEM106B TMEM14C TMEM156 TMEM165 TMEM72 TNFAIP8 TNFRSF1A TNPO3 TNRC18 TNS1 TOM1L1 TOM1L2 TRABD2B TRAF2 TRAK1 TRAPPC9 TRIM45 TRIM55 TRMT11 TRRAP TSHR TSHZ2 TSPAN18 TTC39B TTC7B TVP23A UBA6 UBE2K UBE2R2 UBE3C UBE4B UBR4 UCHL5 UCN3 UCP2 UGT2B10 UIMC1 UNC13B UPP2 USP9Y UTP18 UXT VASH2 VPS13D VRK1 VSNL1 VTI1A WDR31 WDR75 WDR81 WDSUB1 WFDC3 WIPF3 WNT9A WWC2 WWOX XPO6 XTBD1 XXYLT1 YBX3 YY1 ZBTB20 ZBTB46 ZBTB7B ZDHHC14 ZDHHC19 ZDHHC20 ZDHHC3 ZFHX3 ZFP36L1 ZFP36L2 ZHX2 ZMAT3 ZMAT4 ZNF100 ZNF12 ZNF281 ZNF3 ZNF33B ZNF362 ZNF423 ZNF429 ZNF431 ZNF460 ZNF492 ZNF609 ZNF629 ZNF680 ZNF682 ZNF696 ZNF703 ZNF787 ZNF804A ZNFX1 ZNG1F ZPBP ZSCAN16 ZSCAN21 ZSWIM2 ZSWIM4 ZSWIM6
